Paper: PMC6343670
Source: Rummagene, which extracts columns of genes from supplementary tables. Genes are given as human symbols even where the study used another organism, and not in the table's order.

Column: v1.xml-Table_2-Gene
Genes (34): RGS7, SLC8A3, ARFGEF2, C3orf49, TMEM120B, H3C4, ITIH4, STAB1, KMO, ZSWIM6, GPX6, ALPI, CACNA1C, MAD1L1, DPYD, ZNF391, IMMP2L, C2, CEMIP, SCAPER, CREB3L1, RCOR1, EFHD1, BTN2A1, ETF1, ANKRD44, ZSCAN23, SRPK2, HFE, OPN3, TRANK1, CACNB2, ABHD17C, SNAP91

Column: v1.xml-Table_3-Gene
Genes (32): ALPI, SNAP91, CEMIP, OPN3, CREB3L1, ARFGEF2, ZSCAN23, ZSWIM6, RCOR1, MAD1L1, ANKRD44, HFE, SCAPER, SLC8A3, ZNF391, GPX6, CACNA1C, TMEM120B, STAB1, ISG20, ABHD17C, IMMP2L, C2, EFHD1, TRANK1, DPYD, RGS7, C3orf49, SRPK2, KMO, BTN2A1, ETF1
